Paper: PMC6542187
Source: Rummagene, which extracts columns of genes from supplementary tables. Genes are given as human symbols even where the study used another organism, and not in the table's order.

Column: TEMI_A_1618686_SM1103.docx-0-Genes
Caption: Supplemental Material
Genes (20): RAB29, RAB7B, DNM2, RAB11FIP5, TSG101, PIK3CG, BECN1, NSF, VAPB, GIT1, ARPC5, EPN2, VCP, RAB3D, VPS4A, CLINT1, AP2B1, COPA, HGS, SCARB2
